Gene lists read by software from the paper's tables and supplementary files (Rummagene). Names were converted to human gene symbols, whatever the organism studied; row order is not kept.

Genes (6): GCLC, GCLM, HMOX1, NQO1, SRXN1, TXNRD1
Column: main.nxml-Table_1-Marker; main.nxml-Table_2-Biofluid

Genes (1431): AADAC, AARS2, ABCA12, ABCB11, ABCB6, ABCC1, ABCC2, ABCC3, ABCC4, ABCC8, ABCD1, ABCD2, ABCF3, ABCG2, ABCG5, ABCG8, ABHD1, ABHD17A, ABHD4, ABI3BP, ABR, ABTB3, ACACA, ACADL, ACADSB, ACOT4, ACOT8, ACOX2, ACOXL, ACP7, ACSS2, ACTL8, ADA, ADAM17, ADAM22, ADAM28, ADAM33, ADAMDEC1, ADAMTS6, ADCY7, ADGRF1, ADGRG2, ADH1C, ADH4, ADH7, ADHFE1, ADISSP, ADK, ADM, ADSS2, AFP, AGAP3, AGL, AGPAT3, AGR2, AGRP, AGXT, AHR, AIFM2, AK2, AKAP12, AKAP5, AKIRIN1, AKNAD1, AKR1B1, AKR1B10, AKR1B15, AKR1C1, AKR1C2, AKR1C3, AKR1C4, AKR1C8, AKR7A3, ALAS1, ALCAM, ALDH1A1, ALDH1A2, ALDH1A3, ALDH1L1, ALDH1L2, ALDH3A1, ALDH3A2, ALDH3B1, ALDH7A1, ALG3, ALOX12, ALS2, AMBP, AMH, AMPD3, AMT, ANGPTL2, ANKRD1, ANKRD33B, ANKRD52, ANKRD9, ANO1, ANXA2, AOAH, AOC3, AOX1, AP1AR, AP2A2, APBA3, APOA1, APOA2, APOA5, APOBR, APOH, AQP11, AREG, ARHGAP17, ARHGAP40, ARHGEF26, ARL14, ARL4D, ARMCX2, ARMCX6, ARPC1A, ARSI, ASAP1, ASB6, ASIC4, ASPDH, ASPG, ASPM, ASS1, ATF3, ATF4, ATG2B, ATG3, ATG4D, ATG5, ATG7, ATN1, ATOSA, ATP13A2, ATP2A1, ATP5PB, ATP6V0A4, ATP6V0E2, ATP6V1A, ATP6V1F, ATP6V1G1, ATXN7L3B, AURKA, B4GALT3, BACH1, BAG2, BAG3, BAIAP2, BANF1, BANF2, BCAT2, BCKDHB, BCL2A1, BCL2L1, BCL9L, BEND6, BEX1, BEX2, BEX3, BEX5, BHMT2, BIK, BIN1, BIRC5, BLVRB, BMP4, BMP6, BMPR1A, BOD1, BSPRY, BST1, BTBD10, BTBD19, BTG2, BUB1B, BZW1, C15orf61, C1QTNF7, C1orf53, C2orf15, CA12, CA5B, CALCOCO2, CALM2, CAMK2A, CAMSAP3, CAP1, CAPRIN2, CARD14, CARS2, CASP14, CASP2, CAT, CAV2, CAVIN3, CBR1, CBR3, CC2D1A, CCDC117, CCDC158, CCDC43, CCDC89, CCDC92, CCL2, CCL3, CCN3, CCNA2, CCNB1, CCNB2, CCND1, CCNP, CCNT1, CCR5, CD27, CD274, CD302, CD36, CD55, CD7, CD99, CDC14B, CDC14C, CDC20, CDC25B, CDC25C, CDC27, CDC42BPG, CDC45, CDC50B, CDCA3, CDCA7L, CDH1, CDH11, CDHR1, CDHR3, CDIP1, CDIPT, CDK12, CDK6, CDKL1, CDKN1A, CEBPA, CEBPB, CENPE, CENPF, CENPM, CENPN, CEP57, CERCAM, CERS6, CES1, CES2, CES3, CES5A, CFAP20, CFAP20DC, CFAP57, CFH, CFTR, CGREF1, CHI3L2, CHN1, CHPF2, CHPT1, CHST5, CHST8, CIDEA, CILK1, CLCA2, CLCF1, CLCN4, CLCN5, CLDN3, CLDN4, CLDN7, CLEC2D, CLEC4D, CLIP4, CLTC, CMTM7, CNBP, CNN1, CNR2, CNTNAP3B, COCH, COL11A2, COL14A1, COL1A1, COL1A2, COL23A1, COL24A1, COL25A1, COL4A1, COL4A5, COL5A1, COL6A1, COL8A1, COLEC10, COLEC12, COPG2, COQ5, COQ8A, CORO6, CPA4, CPEB1, CPSF4, CPT1B, CPZ, CREG1, CRYBB2, CRYL1, CSMD1, CST6, CST7, CSTA, CSTB, CTBP2, CTH, CTSC, CTSO, CTTN, CTXND2, CUTC, CXCL16, CXCR2, CXCR4, CYBRD1, CYP19A1, CYP1A1, CYP1A2, CYP24A1, CYP2A6, CYP2D6, CYP39A1, CYP7B1, CYSLTR1, CYSLTR2, CYTIP, DAAM2, DAPK3, DDAH1, DDC, DDIT4L, DDX52, DEF8, DENND11, DEPDC7, DGCR8, DGKG, DICER1, DISP1, DKK3, DLG2, DLL1, DLX3, DMGDH, DMXL1, DNAH11, DNAI1, DNAI3, DNAJA3, DNAJC6, DND1, DNMT1, DNMT3A, DNMT3B, DNMT3L, DOC2B, DOCK11, DOK1, DONSON, DPYD, DRD3, DRGX, DROSHA, DSEL, DSG1, DUS1L, DUS4L, DUSP5, DYNC1LI1, DYNC2H1, DZIP1, E2F3, E2F8, EBI3, ECRG4, EDA2R, EDN2, EGFL7, EGLN3, EHD3, EID3, EIF6, ELF2, ELF3, ELF5, ELK1, ELOA, ELOVL3, EMB, EMC3, EMP1, ENDOD1, ENDOU, ENHO, ENPEP, ENPP3, ENTPD2, ENTPD5, EPB41, EPGN, EPHA3, EPHA7, EPHB6, EPHX1, EPRS1, EPS15L1, EREG, ERI3, ERICH2, ESD, ESR1, ETV4, EXD3, EXO1, EXOC7, EXOSC5, F2, F2RL2, F7, FABP1, FABP12, FABP4, FABP5, FABP7, FAM111B, FAM117A, FAM162A, FAM162B, FAM167A, FAM169A, FAM216A, FAM216B, FAM234B, FAM3D, FAM78B, FAR1, FARSA, FASN, FBL, FBP1, FBXO17, FBXO30, FCGR1A, FCN2, FDX2, FECH, FEM1A, FERMT1, FGFR3, FGG, FKBP1B, FLAD1, FLG, FLYWCH1, FMOD, FMR1NB, FOSL1, FOXA1, FOXK2, FOXM1, FOXO3, FRK, FTH1, FTHL17, FTL, FTMT, FUBP3, FUT4, FXN, FXYD1, FXYD3, FYB2, FZD1, G6PC1, G6PD, GABARAPL1, GABRP, GADD45G, GAREM1, GARIN2, GARIN5A, GATB, GBA3, GBE1, GCGR, GCH1, GCK, GCLC, GCLM, GCNT3, GDF15, GDPD2, GFPT1, GFY, GGCT, GGT1, GINS3, GJA1, GJB2, GJB5, GJD3, GLDN, GLI2, GLRB, GLRX5, GLS2, GLYAT, GLYATL3, GLYR1, GNAI2, GNAT1, GNE, GNG4, GNL3L, GNMT, GNPDA2, GOLGA6A, GOLGA6L6, GPAT2, GPATCH4, GPC1, GPI, GPM6B, GPNMB, GPR137C, GPR88, GPX1, GPX2, GPX3, GPX4, GPX6, GPX8, GRB10, GREM2, GRHL1, GRINA, GSR, GSS, GSTA1, GSTA2, GSTA3, GSTA4, GSTA5, GSTM1, GSTM2, GSTM3, GSTM4, GSTP1, GTF2H1, GTF3C3, GULP1, GYS2, H2AZ2, H2BC21, H3-3B, HABP2, HACD4, HAL, HAMP, HAUS8, HBA1, HBEGF, HBG1, HDAC1, HDAC2, HDAC3, HDGFL1, HEATR5A, HELZ2, HEPH, HGD, HGH1, HIF1A, HK1, HK2, HLA-DQB2, HMGB2, HMGCR, HMGN5, HMMR, HMOX1, HMX1, HNF1A, HNRNPA0, HOXB2, HOXD4, HS3ST1, HS6ST1, HSD17B14, HSD17B6, HSDL2, HSF4, HSPA1B, HSPA1L, HSPB2, HTATIP2, HYCC2, IDH1, IDH3B, IDS, IER3, IFIH1, IFNLR1, IFT172, IFT88, IGF1, IGF2R, IKBIP, IKBKG, IKZF2, IL10, IL17A, IL17D, IL17RB, IL18R1, IL1B, IL24, IL34, IL36G, IL3RA, IL6, ILRUN, IMPA2, ING5, INSC, INTS14, IPO13, IRAK1, IREB2, IRF4, IRF7, ITGA7, ITGAE, ITGAV, ITGB2, ITPKC, JAG1, KAT2A, KBTBD11, KCNC4, KCNE3, KCNJ14, KCNMA1, KCTD10, KDELR1, KDF1, KDM1B, KDM6B, KEAP1, KIF20A, KIF2C, KLC3, KLHDC9, KPNA6, KRT1, KRT10, KRT13, KRT31, KRT33A, KRT36, KRT72, KRT84, KYNU, L3HYPDH, LAMC1, LAMP1, LAMP2, LANCL3, LARP1, LCMT2, LDAF1, LDHB, LEPR, LGI3, LGR5, LHFPL6, LHX3, LILRB1, LIM2, LIPA, LONP1, LORICRIN, LOX, LPA, LPAR4, LPCAT1, LPIN2, LPL, LRATD1, LRATD2, LRCH2, LRFN3, LRMDA, LRP8, LRRC8B, LRRN3, LRWD1, LTA, LTB4R2, LY86, LY9, LYRM4, LZTS1, MAB21L3, MAFF, MAFG, MAL, MALRD1, MAN1A1, MAOB, MAP1A, MAP2, MAP2K7, MAP3K10, MAP3K20, MAP9, MAPK13, MAPRE3, MAPT, MARCO, MARVELD2, MARVELD3, MAT1A, MATK, MBLAC2, MBP, MDFIC, MDM2, ME1, MECP2, MED20, MEF2A, MEGF9, MELTF, MEST, MEX3A, MGAT4A, MGST1, MGST2, MGST3, MID1, MID1IP1, MINK1, MINPP1, MISP, MKI67, MLKL, MLLT11, MLN, MMP7, MOB3C, MOCS1, MOGS, MPC1, MPP3, MPPED2, MPST, MRGPRF, MROH2A, MRPL17, MSC, MT3, MTHFD1L, MTMR10, MTMR2, MTOR, MTSS2, MUC19, MUC20, MUC4, MXRA8, MYBBP1A, MYC, MYEOV, MYH10, MYO18A, MYO5A, MYOM2, MYORG, NAA16, NAALADL2, NABP1, NACAD, NAMPT, NAP1L5, NCBP2, NCDN, NCF1, NCF2, NCKIPSD, NCR3LG1, NDUFAF4, NDUFAF5, NEDD1, NEDD4L, NEFH, NEIL3, NFE2L2, NFIL3, NKD1, NKX3-1, NLE1, NLN, NMRAL1, NOL8, NOP56, NOP58, NOX4, NOXO1, NPM1, NPNT, NPRL3, NQO1, NQO2, NR1H3, NR1I4, NR2F1, NR4A2, NR5A2, NRAS, NRG1, NRG4, NRXN2, NT5C3A, NT5C3B, NTRK1, NTRK2, NUAK2, NUDT10, NUDT11, NUDT12, NUDT7, NUF2, NVL, NXPE3, NXPH3, NYX, OCIAD1, ODF4, OGG1, OPLAH, OR2Y1, OR4F21, OR51M1, OR6N2, ORM1, OSER1, OSGIN1, OTOP2, OTOS, OTULIN, P2RY2, P4HA1, PACSIN2, PADI1, PAH, PAIP2B, PALMD, PAM16, PANX2, PAPPA, PAQR8, PAQR9, PARL, PARP16, PBK, PBX1, PC, PCBD1, PCCB, PCDHGA12, PCK1, PCSK9, PCYT1B, PDCD1, PDGFC, PDIA6, PDK4, PDP2, PDXP, PEAK1, PET117, PF4, PFAS, PGBD3, PGD, PGF, PGRMC1, PHAF1, PHB1, PHF11, PHGR1, PHKA1, PHLPP1, PHTF2, PIM3, PIP4P2, PIP5K1C, PIR, PLA2G10, PLA2G12A, PLA2G2F, PLA2G4B, PLA2G7, PLAAT2, PLAC8, PLAU, PLET1, PLG, PLK1, PLK3, PLLP, PLPP6, PMAIP1, PMM2, PNCK, PNKD, PNMA2, PNPLA2, PNPLA3, POLE3, POLE4, POLK, POLQ, POLR1E, POLR1G, POLR2F, POLR2H, POLR3E, POLR3G, POLR3H, POMGNT2, POMP, POR, POSTN, POU6F2, PPAN, PPARA, PPARD, PPARG, PPARGC1A, PPM1J, PPP1R15A, PPP1R37, PPP1R3B, PPRC1, PPT2, PQBP1, PRDM1, PRDX1, PRDX2, PRDX6, PRG4, PRIM1, PRKAA2, PRMT6, PROC, PROCR, PRPS1L1, PRR14L, PRRC2A, PRRG1, PRSS22, PRSS35, PRSS53, PRTN3, PSAP, PSMA3, PSMA4, PSMB7, PSMC3, PSMC4, PSMD7, PSMG3, PSTPIP1, PTGER1, PTGR1, PTGS2, PTHLH, PTK6, PTK7, PTPMT1, PTPN1, PTPN14, PTPN18, PTPN22, PTPRN, PTTG1, PTTG2, PWP2, PWWP3B, PXDN, PYCR1, PYGM, PYROXD1, QDPR, QPCT, QRICH1, RAB11B, RAB12, RAB26, RAB32, RAB38, RAB40C, RAB44, RAB5C, RABGAP1L, RADX, RALB, RALY, RANBP1, RANBP2, RARB, RASSF6, RB1CC1, RBM14, RBP4, RCL1, RDH11, RDH16, RDM1, RECK, REEP1, RERG, RETREG3, REXO2, RFC3, RFFL, RFLNB, RGN, RGS16, RHEBL1, RHOA, RHPN1, RHPN2, RNASE2, RNF113B, RNF121, RNF167, RNF180, RNF183, RNF186, RNF41, ROM1, ROPN1, RPAP2, RPL17, RPL32, RPP38, RPS17, RPS23, RPS26, RPUSD1, RRAGA, RRP12, RRS1, RTL10, RUNX1T1, RUNX2, RXRA, S100A3, S1PR1, SAMD4A, SAMD5, SAMD9L, SARDH, SARM1, SAT2, SBSPON, SCAF11, SCAI, SCCPDH, SCGN, SCMH1, SCPEP1, SDCBP, SDCBP2, SDHAF3, SDK1, SEC14L4, SECTM1, SEL1L3, SELENOM, SELENOO, SELENOP, SEPHS2, SERP2, SERPINA12, SERPINB9, SERPINE1, SERPINF1, SERPINF2, SERPING1, SETD7, SFN, SFXN5, SGK2, SGMS2, SGPP2, SH2D5, SH3BGRL2, SH3BP2, SH3PXD2A, SH3TC1, SIGLEC11, SIRT1, SIRT3, SKA3, SKIDA1, SLC10A6, SLC11A1, SLC12A8, SLC15A1, SLC15A2, SLC16A11, SLC16A13, SLC16A6, SLC16A9, SLC17A3, SLC19A1, SLC1A1, SLC20A1, SLC22A12, SLC22A4, SLC22A7, SLC24A2, SLC25A10, SLC25A19, SLC25A22, SLC25A25, SLC25A30, SLC25A37, SLC25A42, SLC25A43, SLC26A4, SLC27A3, SLC29A2, SLC2A1, SLC2A11, SLC2A4, SLC2A5, SLC2A6, SLC2A8, SLC2A9, SLC35A1, SLC35E3, SLC35E4, SLC35F2, SLC35G1, SLC38A3, SLC38A5, SLC39A11, SLC39A13, SLC39A3, SLC39A5, SLC39A8, SLC3A2, SLC40A1, SLC43A1, SLC43A2, SLC44A1, SLC46A2, SLC48A1, SLC4A11, SLC5A11, SLC5A2, SLC5A6, SLC5A8, SLC66A3, SLC6A17, SLC6A19, SLC6A6, SLC6A9, SLC7A11, SLC7A5, SLCO1B1, SLCO2B1, SLCO4C1, SLPI, SMARCA1, SMARCB1, SMARCD3, SMIM12, SMIM23, SMLR1, SMO, SMTNL2, SMYD5, SNORC, SNRPF, SNU13, SNX10, SNX16, SOCS3, SOD1, SOD2, SORCS2, SORCS3, SOWAHC, SP3, SPAG5, SPANXB1, SPATS2L, SPI1, SPIN4, SPMIP3, SPNS1, SPNS3, SPP1, SPRR2D, SPSB1, SPTBN2, SQOR, SQSTM1, SREBF1, SRMS, SRRM5, SRSF3, SRXN1, SSMEM1, ST3GAL3, ST3GAL4, STC2, STIM1, STIMATE, STRC, STX1A, SUDS3, SUFU, SULF1, SULT1A2, SULT1A4, SULT2A1, SUMO2, SUN2, SWI5, SYAP1, SYMPK, SYNE3, SYTL1, SYTL4, TAC4, TACC2, TAF15, TAF5L, TAF8, TALDO1, TARBP2, TAT, TATDN2, TBC1D5, TBK1, TBXAS1, TCHH, TDRD6, TEKT5, TENM4, TEX29, TEX36, TEX9, TFAP4, TFCP2L1, TFE3, TG, TGFB2, TGFBR3L, TGM3, TGM7, THEM6, THOC3, THOP1, THYN1, TIGD2, TIMM8A, TIMP3, TINAG, TIPARP, TKT, TLR2, TLR5, TM7SF2, TMC5, TMED10, TMED5, TMEM170B, TMEM171, TMEM182, TMEM186, TMEM252, TMEM38B, TMEM39B, TMEM45A, TMEM86A, TMPRSS2, TMSB15A, TMTC1, TNF, TNFAIP3, TNFRSF11B, TNFRSF19, TNFRSF21, TNFRSF25, TNFSF18, TNFSF9, TNNI1, TNR, TNRC6A, TOMM40, TOMM5, TOP2A, TP53INP1, TPD52, TPD52L1, TPRG1L, TPRN, TPX2, TRAF4, TRIB3, TRIM16, TRIM28, TRIM69, TRIO, TRIQK, TRMT61A, TSEN54, TSKU, TSPAN1, TSPAN13, TSPAN2, TTC12, TTC29, TTC39A, TTC39C, TTC7B, TUBA3D, TUBA8, TUBB3, TVP23B, TXN, TXN2, TXNRD1, UBC, UBE2L3, UBE2S, UBE4A, UBL7, UBQLN1, UBXN2A, UCHL1, UCK1, UCP1, UCP3, UGDH, UGT1A1, UGT1A10, UGT1A6, UGT1A8, UGT1A9, ULK1, UNKL, UPK1A, UROC1, UROD, USH1C, USH1G, USP17L2, USP17L5, USP20, USP39, USP5, UTP11, UXS1, VAMP7, VAPB, VCF1, VCP, VDAC1, VPS13D, VPS33A, VSIG8, VSNL1, VTCN1, WDCP, WDR43, WDR77, WDR81, WDR86, WNT5A, WNT5B, XDH, YDJC, YIPF2, YIPF6, YY1, ZBED11, ZC3H12D, ZDHHC15, ZDHHC18, ZDHHC7, ZEB2, ZFAND2A, ZFAT, ZFYVE1, ZG16, ZMYM3, ZNF165, ZNF219, ZNF250, ZNF385C, ZNF503, ZNF770, ZP3, ZRSR2, ZSCAN22, ZSWIM4, ZWINT
Column: mmc1.xlsx-Summary_table-Marker

Paper: PMC11046063
